Paper: PMC12951757
Gene lists read by software from the paper's tables and supplementary files (Rummagene). Names were converted to human gene symbols, whatever the organism studied; row order is not kept.

Column: Supplemental_Text_and_Figures.pdf-5-JAK2
Genes (14): APOL6, AUTS2, CASP7, GCH1, IFIH1, IL18BP, ISG20, ITGB7, LPAR6, MOV10, RNF213, SLC25A28, STAT3, TAP1

Column: Supplemental_Text_and_Figures.pdf-5-Unnamed_1
Genes (13): COPZ2, IDUA, KLK8, LFNG, MFSD6, MX1, NPHS1, PDK2, PLAG1, SLC25A23, SYNPO, THNSL2, THRB

Column: Supplemental_Text_and_Figures.pdf-6-CASP7
Genes (27): ARID5B, DHX58, EPSTI1, GBP2, GBP4, HELZ2, HERC6, IFI27, IFITM2, IL15, IL18BP, IRF2, IRF7, MX1, MX2, MYD88, PARP14, PSMB10, PSMB9, PTPN6, SAMD9L, SECTM1, SLC25A28, TAPBP, TDRD7, UBE2L6, ZNFX1

Column: Supplemental_Text_and_Figures.pdf-6-LFNG
Genes (27): ADAM8, ADGRL4, ADRA2C, AMMECR1, ANXA10, BPGM, CXCR4, DNMBP, DUSP6, EREG, ETV1, FGFR3, G0S2, GPRC5C, HKDC1, ITGA2, ITGBL1, LAT2, MALL, MMP10, PDK2, PLEK2, PRDM1, SDCCAG8, SPRY2, TRIB1, UPK3B
